Gene lists read by software from the paper's tables and supplementary files (Rummagene). Names were converted to human gene symbols, whatever the organism studied; row order is not kept.

Genes (8): POSTN MMP10 TNNC2 CGAS SERPINE1 IL18 CCNA1 CTHRC1
Column: table_1.xlsx-Supplementary_Table_14-genes; table_1.xlsx-Supplementary_Table_18-gene

Paper: PMC13778129
